Paper: PMC3901708 (part 1 of 2)
Gene lists read by software from the paper's tables and supplementary files (Rummagene). Names were converted to human gene symbols, whatever the organism studied; row order is not kept.

Column: pone.0086822.s003.docx-0-Gene_name
Caption: The 25 gene promoters most significantly different between the two groups are listed in **Table S1**  Top 25 gene promoters differentially methylated between women CPA (n = 5) and NPA (n = 14) groups from the MeDIP-microarray analysis (P<0.005 and FDR <0.01). In bold are genes also found to be differentially methylated in men MeDIP-microarray analysis. Underlined are genes validated by Illumina 450K arrays.(DOCX)  Click here for additional data file
Genes (25): MGP GNG4 PBXIP1 PRDM1 SH3BGRL3 CYP27B1 SMIM3 ATP11C GPR21 ANKRD22 FCAMR FXYD2 PPP1R1C GPR84 CCL3 TMPRSS5 TNFAIP6 IL38 ZNF366 GLIPR1L1 POU2AF1 RHOH MUCL1 LMO2 FGA

Column: pone.0086822.s013.xlsx-716_gene_promoters-Unnamed_56
Caption: CpG sites differentially methylated between female CPA and NPA pools (P≤0.05 and FDR <0.05, **Spreadsheet S2**)  Full table of the 716 gene promoter CGs differentially methylated between women CPA and women NPA by Illumina 450K (CPA-NPA). (XLSX)  Click here for additional data file
Genes (568): LDHC CEP85L CREB3L4 PYM1 GH2 ITK CXCR6 MGST1 SLC9C2 ICA1 SLC39A11 ZNF608 SETD9 TBC1D5 NSD1 ATP6V1C1 NHSL1 PARP10 RNF166 TRIM39-RPP21 CAT TAGLN RBFOX2 NET1 GUCA1C NINJ2 LST1 CYB561 LCK ACP4 RETREG1 ADAMTS19 GAB2 CDK2AP1 REST IFITM1 ACTR3C CCZ1 SHC1 SEPTIN1 S100A11 GBP2 TRIOBP TXK HELZ2 FAR2 ZXDC RUFY3 SMAP1 EMILIN1 CHRNA6 CTLA4 LMO2 CCR3 SERTAD3 ARSJ RHOH OTUB2 CFAP161 THBS3 CCDC25 S100A12 RPS3A NCK2 CD9 SLC37A1 IRGM BCL2L14 LTA SIRPB2 ERLN SLC6A1 LDAF1 PGGHG SMIM3 PGM1 ACAD9 IFNGR2 GPER1 HLA-DRA ABL2 NECTIN4 SLN DYNC1I2 GLRX2 PPP1CC SPRED2 GPD2 SAMD3 IL27 RAB37 ALS2CL CPM MORC3 SCOC CCR6 GAS7 MCTP2 APBA2 IL31RA FXYD2 LAMA3 B3GNT3 SDS THEMIS KRABD1 TIE1 TES B9D2 INSYN2B FAS DCAF4L1 GRAMD2B CMKLR1 ZNF227 PAGE2B RNF213 GPR171 B3GNT8 CBFA2T2 RAG2 CPED1 SULT1A1 CLPSL2 AHNAK MAFG DNAH3 B3GNT7 OR2B2 AKNAD1 CFAP61 IRAK4 HFE ITGB2 RCAN3 IL33R AQP9 TSPAN16 HIPK3 EVL AGPAT1 TC2N SMARCB1 CHD3 TSPYL5 ILF2 RNF220 ZBTB20 DNTT OBI1 NOD2 BORCS6 KCNK7 PVRIG CBR1 GYPC AGTRAP SPATA31G1 S100A8 AOC2 MGP CHRNA3 SLC38A4 SLC7A8 ACSM6 CCR1 FGR ARRDC2 ACP3 DTNA ARL6IP6 LY9 RGL4 CD247 ANKRD30A AREL1 KIAA0930 POTED TUBA3D RHOJ OR2A5 NDUFS2 NKAPL TYSND1 SFT2D3 TIGD2 LMO3 SYNPO ICE2 LRRC37B CSTA LNX1 LPGAT1 HNRNPLL NLRP3 PPP1R9A ELMO3 GTF2F2 CD7 HP RIN2 CHMP4B CALM2 F12 CPB2 MICA BLNK ZAP70 ZSCAN18 DCDC2B LYZ HPGDS MIA2 CD63 TEX264 ASF1A SACS CSF3R CRTAM ANXA6 MS4A6A DMTN NFRKB PRDM9 LGALS12 CECR2 OR5AU1 SAMD13 APMAP GLUL UBASH3A PNMA8A EHBP1 ITIH4 KCTD8 HCK ITPKB ICOS GSG1 IL32 LZTFL1 TMEM71 IL1RN MGAT4A ACOT11 BCAT1 BMPR1B ELANE HTRA4 SIT1 SULT1E1 TRIM15 TMC4 AGRP HECW1 RECK LDLRAD4 FYB1 POU2AF1 AVIL SERPINA9 VNN1 RMDN1 UPF2 HHLA1 KLRC1 TAMALIN CTNND1 PRKAR1B GNGT2 PROM1 GAL3ST4 TRPC4AP LPAR6 DGKQ LAX1 HRH1 CHCT1 C4BPA CD36 PNPLA2 HRH4 SET FADD CCRL2 RIOK1 ITGAX DDR1 CFI OR10K1 MPEG1 AXL IL7R KLF11 KCNE1 CLEC12A ZNF681 PACS2 OR11H4 ELAVL4 IL23A IGSF6 ADH4 DIO1 FCAMR ECM1 MMP27 PACC1 ADAD2 FCGR3B ERI3 SH2D3C MBP PGPEP1L ATP8B4 ADORA2B DQX1 SS18L2 OR10T2 AIF1 GPN1 CLEC4A C5AR2 CUL3 METTL5 FBXO27 PLCL2 FCER1G CTSG NYNRIN GIMAP7 MFSD6L DHRS4L2 ANKRD1 AP3M2 CYFIP2 PKD2L2 RBM47 ABTB3 TNFRSF25 SMAD3 KLHL30 TREM1 PHLDB3 DSTYK LTC4S CPO CD27 RNF185 CD96 DEGS1 NEDD1 QRFP KDM6B DHRS9 WDR36 BLK CLEC11A DNAAF5 INSL3 PIGY SEMA4A MARCO FCER2 ID3 HK2 P2RY12 PNKD FCAR MED21 LGALS8 SND1 BACH1 C20orf141 GBP1 SULT1B1 RACK1 ZPBP2 NLRC4 ZNF561 SLC17A2 SLC44A2 TICAM2 TFDP1 SPEM2 RUNX3 KLRD1 OR4D1 PIGS MSRB3 SMIM11 CD72 NLRP2 TTC39C TMEM169 CDYL NOL3 SLC67A1 SLC2A9 ABHD16B NAT8 RALGAPA2 GNAS FOLR3 PLCH1 FAM167B PPT2 GET1 RGS1 MYLK4 OR52M1 KCNH5 SEMA3C POP1 ITGAL PSORS1C1 BRCA2 RPN1 CD5 LGALS3 ALDH4A1 APOL2 SLC12A4 ARRDC5 GALNT1 MS4A3 MIPEP TREM2 LTBP1 CHI3L2 SLPI FAM187B ARSB SIK3 MROH6 FBH1 SUCLG2 AGXT ENTPD1 SGMS2 CD14 TNRC6B CYGB PAFAH1B3 SIGLEC7 KRT36 F2RL2 OSBPL9 ERG CDH5 BRD2 CNTRL DDX43 RAPGEF2 PHTF2 TCF7 PRDM1 BATF COX7A2 RNASE2 BRD4 NEK9 DGKA RNF145 SFTPD STK38L KRTAP4-8 RNF133 RNASE11 P2RY13 NDFIP1 GNE GNLY FCGRT RASSF1 NNT ZNF267 C1orf226 SUN1 LSM12 ANGPT2 OLR1 FOXP1 CCDC12 ITGAE RNASE7 ZNF260 SLFN13 TREX1 CHI3L1 IL24 TNFAIP6 AMPD3 GP5 NR1I2 TRIT1 ZNF438 SLC45A4 SEMA4B PRR5L PRKCG MEFV ADCY3 ESD HPSE IL10 ARPP21 CLEC5A KIDINS220 BMF CD244 IL2RB TACC1 PPP6C FASLG CRYBB1 FXYD1 DENND2D HAL RETNLB ST8SIA2 MEOX1 NFIA PIWIL2 RNF19A IPCEF1 CMTM1 CRISP2 NARF IQCN JDP2 DPPA5 NR1H3 TLR8 PILRA PATL2 PHYKPL ETFB DDX60 FPGS COPS9 CSF2RB TMIGD2 SLAMF7 SCRG1 GZMM ARG1 CD3D SLC23A1 ZNF385A SPOCK2 ME3 SEPTIN9 TSGA13 GP9 LIME1 CCL1 FILIP1L LYLDT1 TMEM33 CTSZ ESPNL MFSD2A GSTM1 TESPA1 ST6GALNAC1 AKNA MBOAT4

Column: pone.0086822.s013.xlsx-716_gene_promoters-Unnamed_57
Genes (627): CFI CHMP4B CD3D ETFB TESPA1 DDX60 ARL6IP6 SH2D3C ERI3 MBP FASLG RNF166 IL1RN SUCLG2 AKNAD1 KCNK7 SLC7A8 SEPTIN9 TYSND1 CD27 CRTAM S100A8 LYLDT1 SLC37A1 TC2N POTED RETREG1 OLR1 CCL1 GLUL ICA1 ARSJ RUFY3 ZBTB20 SLC44A2 OR2A5 HFE PPP6C ITGB2 ARSB COX7A2 GIMAP7 PROM1 LST1 INSYN2B MBOAT4 RNASE11 TRIM15 KLRG1 PRG2 OTUB2 CLEC4A CD5 NKAPL SACS SLC12A4 ERLN ITGAX GPER1 NAT8 KLRC1 SLC45A4 SPATA31G1 ANXA6 SIT1 AQP9 CCR1 MIPEP BMPR1B LMO2 PLEKHA6 FILIP1L BCAT1 FCGR3B BORCS6 PATL2 CBFA2T2 MGAT4A GFOD1 ANKRD1 CUL3 MMP19 SIRPB2 SLC38A4 GSTM1 H2AC4 KIDINS220 MED21 NFIA FGR DCDC2B CYGB SLAMF7 ST8SIA2 SLC6A1 SLFN13 CHN2 APBA2 TNFAIP6 NLRP2 ASF1A ILF2 FBXO27 TRIT1 NDFIP1 CFAP161 F12 SGMS2 CHI3L2 DSTYK NR1H3 RHOH VNN1 RPS20 NECTIN4 ZNF385A PIGS TEX264 PGM1 KCTD8 HPSE SEPTIN1 KLHL30 PLCH1 IFNGR2 INSL3 MMP27 LTBP1 DHRS4L2 RNF133 SPOCK2 OR10T2 KLRD1 GSG1 OR11H4 SET TNRC6B SCOC CMTM1 CDH5 PACS2 GLRX2 SEMA4B NNT PNMA8A TMEM71 TFDP1 GAB2 ZNF813 HRH4 ZNF260 IL10 EHBP1 RNF213 PPP1R9A MS4A6A AHNAK LIME1 RBFOX2 ZBTB38 CLEC11A ESPNL ALG1 OR2B2 TAGLN CLPSL2 DNAAF5 ADAD2 NEK9 AP3M2 C20orf141 SETD9 SLC10A1 ITIH4 DPPA5 SLC23A1 MROH6 TBC1D5 NR1I2 CLEC12A RNF145 ABHD16B MSRB3 METTL5 CHI3L1 ATP6V1C1 GPR171 TREM2 ZNF267 PRDM9 ESD TMEM33 ALDH3B1 GNGT2 CTSZ TRIM39-RPP21 RAB44 ROCK2 RUNX3 PIGY CSF2RB CD7 FCAR LDHC P2RY12 GNE RIN2 RAPGEF2 DQX1 BRCA2 DYNC1I2 TNFSF13B SLN SLPI SFTPD RAB37 LAX1 GALNT1 EMILIN1 FAS LYZ CHD3 TAMALIN IL33R IQCN REST DENND2D CCDC12 OTUB1 PRR5L FADD KRT36 SLC12A6 SMIM11 PHYKPL PHTF2 PON1 SFT2D3 ZEB2 S100P IL31RA KIAA0930 IL21R DTNA CD3G ELMO3 QRFP SPRED2 AGPAT1 CTSG OBI1 RPN1 MICA LGALS12 DEFB129 CDX1 TIGD2 AOC2 RBM47 ARG1 RNASE2 LCK CLEC5A THEMIS BLNK IKZF5 NHSL1 GRAMD2B HELZ2 FAM187B NEDD1 RHOJ TSPAN16 PNPLA2 ERG ALDH4A1 SULT1A1 SMIM3 TRIOBP RCAN3 IL2RB CPM DMTN SCRG1 IL24 ALG10 SPEM2 RNF185 CXCR5 ICOS IRAK4 AREL1 MIA2 FYB1 CNTRL SLC9C2 ICE2 NCK2 CALM2 SMAP1 HRH1 SULT1B1 SULT1E1 HTRA4 CD244 CSTA ACP4 ZPBP2 LGALS3 HLA-DRA B3GNT7 ZAP70 AXL CDYL LTC4S AGTRAP STK38L CD72 ANKRD22 GAL3ST4 RMDN1 CCZ1 NET1 CSF3R LPAR6 CECR2 ART4 ZXDC TTC39C KCNE1 GUCA1C ZNF681 GH2 PACC1 DDR1 BRD4 MS4A3 SMARCB1 MARCO PLEKHM3 TICAM2 CD9 OR4D1 CD96 GPN1 NDUFS2 IFITM1 TUBA3D LSM12 CTLA4 CBR1 LYPD8 NLRP3 CD63 MFSD6L PAGE2B SAMD3 IRGM BATF BCL9L SIK3 ADAMTS19 MORC3 CAT CD59 AGRP SLC38A1 ELAVL4 DIO1 PGPEP1L ARRDC2 IGSF6 MGP PPP1CC OR5AU1 SLC2A9 RGL4 FCGRT ACTR3C KCNH5 NFRKB PPT2 NYNRIN APOL2 RASSF1 GNAS PKD2L2 BGLAP CRYBB1 GZMM CEP85L ZSCAN18 TLR8 DNTT ADORA2B LTA CPB2 PRDM1 HOXB2 AMPD3 OR52M1 GBP2 GTF2F2 ANGPT2 ADCY3 NARF ALS2CL CLEC2D LEKR1 PAFAH1B3 SHC1 SND1 SAMD13 ME3 SLC67A1 ZNF366 ENTPD1 ADH4 DCAF4L1 HTR2A GP5 FCER2 GAS7 AVIL CCR3 LILRA6 SMAD3 WTIP TSGA13 CCRL2 PGGHG P2RY13 TIE1 S100A12 CFAP61 ACOT11 HECW1 OR10K1 MEOX1 CTNND1 RASSF5 AGXT DEGS1 CYFIP2 SS18L2 S100A11 LMO3 GET1 FXYD2 NOD2 SUN1 CRISP2 IL32 CYB561 ZNF608 ZNF438 CHRNA3 LGALS8 WDR36 RETNLB MYLK4 JDP2 TRPC4AP MPEG1 ITGAL PARP10 RIOK1 ARPP21 PIWIL2 IL7R HIPK3 SERPINA9 FCAMR NOL3 IPCEF1 TMIGD2 HP OSBPL9 CMKLR1 FXYD1 KDM6B HPGDS ARRDC5 CREB3L4 APMAP ELANE SDS ABTB3 AIF1 PVRIG CDK2AP1 SCIMP TNFRSF25 UBASH3A FCMR ANKRD30A CD247 GBP1 F2RL2 BMF ACP3 LZTFL1 POP1 ARL9 TNFAIP8 B9D2 PNKD SERTAD3 IL23A IL27 CHCT1 HNRNPLL UPF2 LY9 ACSM6 SATB1 RPS3A AKNA TES ATP8B4 TSPYL5 EXT1 MEFV ECM1 NINJ2 PRKCG SEMA3C ABL2 BRD2 CHRNA6 RNF220 SLC2A1 GNLY SIGLEC7 ID3 CPO DGKA EVL BACH1 THBS3 B3GNT3 MFSD2A MGST1 HK2 LDLRAD4 GYPC SLC17A2 RAG2 MAFG TXK ST6GALNAC1 CCDC25 RACK1 PCYT2 SEMA4A BLK RALGAPA2 C4BPA C1orf226 KRABD1 B3GNT8 ACAD9 FAR2 TRA2B RNF19A BCL2L14 H4C16 TMEM169 PLCL2 C5AR2 COPS9 ITGAE FPGS CD36 LPGAT1 NLRC4 FBH1 ZNF561 HCAR1 DGKQ RECK POU2AF1 HAL RGS1 PSORS1C1 HHLA1 GPD2 MCTP2 ZNF227 SYNPO TMC4 CLNK FOLR3 NSD1 CD14 DDX43 PHLDB3 LY6K LAMA3 CXCR6 LRRC37B ITPKB FCER1G LNX1 HCK KRTAP4-8 CCR6 KLF11 TCF7 FAM167B QPRT SLC39A11 PILRA DHRS9 PRKAR1B LRG1 DNAH3 ITK LDAF1 CPED1 TACC1 TREX1 PYM1 FOXP1 RNASE7 GP9 TREM1

Column: pone.0086822.s014.xlsx-women-Unnamed_35
Caption: 5795 are differentially methylated in men with CPA (P<0.05, no correction for multiple testing, **Spreadsheet S3**)  Full table of all the CG sites differentially methylated between CPA and NPA for each sex by Illumina 450K (CPA-NPA). Sheet 1 corresponds to women CPA-NPA results. Sheet 2 is men CPA-NPA results.(XLSX)  Click here for additional data file
Genes (1677): REST GMDS IRF1 SLC49A3 PRKCG RETNLB ATAT1 SOX5 PRDM9 SPIDR WIPI1 SACS SLC6A18 ACAP3 TMEM52B COMMD3 GPR157 NFE2L3 RASA3 ZAP70 PPARGC1B NFIL3 ZNF267 ELL2 AQP9 UNC119B ATP4B CNTRL SCGN MBOAT4 DESI2 SIDT1 HPS3 SPIRE2 OR2B2 EPHB3 ST14 XPOT ACTR1A SLC26A1 SMIM3 HLA-DRB5 ZBTB25 TTC23L PRDM11 CXXC5 ATP6V1B2 LINGO3 MAN2A2 LARP4B VOPP1 ABTB3 CLEC1A TRAF1 PMVK TMEM33 KIF6 WDR36 ATXN7L1 BOP1 OR11H4 SRSF4 EBF1 MPHOSPH9 ACAD9 ARID3A UNKL ERMARD ATP10A ZNF608 KCNJ12 HMGN4 RPH3AL PLEKHS1 PLEKHA6 MAML2 STMN2 SLC19A1 SHKBP1 GPSM2 SLC43A1 PAK2 ABCB10 DPF2 CAVIN1 GABRB1 SLC2A1 SNAPC5 ARRDC5 MYDGF HPGDS PDCD11 DPYSL2 MICU2 SMURF2 EP400 ARID5A PMF1 KAT6B NPL NACC2 KRT36 NRF1 RIMS3 VANGL1 MAML3 HEXD APCDD1 CD7 ELMO3 MORC3 TLE1 ANKRD22 AGO1 IKZF5 SRSF7 CASR B4GALT6 CLMB TG NMUR1 USP12 ZC3H11A AXIN2 INPP5A MMP27 PON1 ZNF827 EPAS1 FCER2 ZNF124 FCHSD2 IRAK2 GATM ANKRD39 SULT1B1 ANKRD1 NUMA1 SPRED2 CD1D NEK7 PCNX2 DCLK3 C11orf42 KATNAL1 FTO IFNGR2 GNA13 SSBP2 SNTG2 FBXL14 SYNJ2 NXPH3 TRIOBP ALG1 ARHGEF12 MOB1B CCDC86 LSG1 HIVEP2 DSCAML1 PPCDC XPO6 ZFAND2B DHX29 NOD2 PKD1L1 ASF1A PELP1 FLOT1 NLRC4 ELOF1 FAR2 GIMAP1 EEPD1 NLRP6 COQ8A TOP1MT PXK SORL1 LYLDT1 IFIT1B MTG2 IFT140 DCUN1D2 ZNF335 ERCC3 PLEKHO2 SPTBN1 EEA1 PPP2R2A MBOAT2 EHF C1QTNF8 OMA1 ACTR3 B3GNT2 IL2RB MYO1D GLB1L2 LBH PDE7A CLIC1 FCER1A NUDT3 CLPTM1L TXNDC11 NANOG EXOC3 NUBP1 ETNK1 ETS2 SLX9 SMIM11 LRP1 CCDC12 TUSC2 TNIP3 AGBL1 ST3GAL4 C6orf15 CRB2 FAM216B HOXB2 DDX5 RAB11B ZNF423 HLA-DMB NIBAN1 RFX1 IGF2BP3 AFG2A TLR6 NISCH NDUFA10 GNG7 FBP2 LOC728743 ADAMTS19 MYLK4 DYNC1LI2 VPS37B SPOPL TC2N CRHBP STIM1 TM9SF4 CALR FER1L6 MFSD6 SUN5 RAB8B LRG1 ZNF227 SYNPO2 MICAL3 SFTPD FAM53B GTF2F2 ASB1 PDZD7 NFKBIA NECTIN4 SLFN5 CDKAL1 SAMD3 NPR1 NTAN1 PRKCH DNAJB13 OR10R2 ERI1 ATP8A2 ZCCHC14 PPP1R16B ATP9B POU5F1B FAM120B LY6G5C CLNK EIPR1 MMP19 TEC PHLPP1 CAPN5 SEMA4B IDH3A SLPI STARD9 SLC43A2 ZNF714 PRKAG3 ANKRD27 GIMAP7 NCKAP5L VAV3 NIPAL1 FRMD4A MAP3K14 FOXK2 FGR LRRC41 CDR2 ATP8B4 HHEX ESD ZNF592 TERF2 SMYD1 ZNF589 MROH6 XRCC2 KIF13B PITPNM2 PASK DOCK10 SLC16A4 OR4D1 FAM13A CYSTM1 STK35 S100A11 SRBD1 GIMAP4 C4BPA TRIM27 GPR176 CALM2 TMTC1 FAM114A2 B4GALT5 MTHFD1L SLC7A5 ZNF787 IQGAP3 GRAMD1B AOAH NXN ZDHHC17 TBC1D16 SPAG4 MBOAT1 TES MPEG1 ACP4 HSD17B8 RAB27A VAC14 SLC25A42 PARP10 OLR1 RASL10B NEMP2 SECTM1 PRSS8 PTEN ADAMTS17 ZFPM2 RFTN2 EIF3E TRPS1 ADCY3 DDX6 LHFPL6 DBX2 USP10 SPNS2 RGS6 WIPF1 ARG1 SCIMP CHI3L1 KLHL30 SLC25A46 GIMAP5 COG3 ARMC2 KLRG1 RALGAPA2 RIMBP3 AMBRA1 KCNE1 CMIP FAM114A1 TTC39C ITGB2 PPFIBP2 FAM219B MSH6 ANKS1A RALB EIF3A IGFBP6 TNRC6A AGXT OR10T2 CEP41 CFAP161 HERC1 CDA PPP1CC PITPNB PTPRE RTKN2 ITGAE SLC25A37 ITGA2B GALNT9 COL5A1 CAMKMT GFM1 AFF1 TRIB1 HK2 ANKFY1 RPS3A ZNF496 CRYBB1 FHIP2A TERF2IP GNAI1 CLDN1 CHSY1 IGHMBP2 STX8 ADCK2 TMEM170B SND1 TPCN2 PFDN1 RAG1 BRSK2 MAP3K5 CYFIP1 HLA-DQA1 RAD51B TNS3 NBEAL2 ZSCAN25 TSGA13 PHTF1 TMEM43 PREX1 TXNRD2 TBL1XR1 ARMC12 SUSD4 SLC36A4 ARMC9 TMEM150B TM9SF3 RNASE7 GULP1 TPRG1 ZNF469 SDK1 LRRC37B APPL1 ECRG4 SLC2A5 CHCT1 SPTB SAMD9 CPTP VTI1A RB1 CCDC88C DENND2A JAKMIP3 UVSSA KIF7 RAB43 DIP2B EHD1 PLAA ADAR PCMT1 PTDSS1 NAA25 SNX29 SYNGAP1 TRANK1 RCAN3 MICU1 AK8 MTF1 TMEM94 FOXN3 PIK3CD RETREG1 SERPINB6 ARHGAP10 BHLHE40 IL21R S100B SLC38A7 RALBP1 IQGAP2 KCNE3 ARFGEF2 SPATS2 ZNF862 ATOSA APMAP ZFYVE26 LPIN1 PALD1 HLA-DPB1 CSTA TNN CDC42BPB CCNY EIF4G3 LGR4 UBE2L6 VPS18 TIMELESS UTP4 SMG1 PLEK PRKCQ SFXN5 ACSF2 STAG1 ID3 MYBPHL SLAMF1 TRPM2 LYZ ZNF609 KIDINS220 ITPKB ANOS1 PIGS SEC24D ANKH REV3L RSAD2 NEDD9 CAPN14 TTLL4 CA6 IL33R PAFAH1B2 IL27 SIPA1L3 C2orf69 ARSG CFDP1 IRF8 SLN HIBADH TOLLIP B9D2 LAMB1 UGCG PLCG2 GALNT1 PRKD3 KLHL8 DHRS4L2 FAM171A1 CHST11 UNC5B NRIP1 SUSD6 KRT82 PIK3R2 LIPC BFSP2 PPP3CC CPEB3 LIME1 MACF1 TMEM156 NUCKS1 GALNT10 KLF5 CHRNA6 IL18RAP SLC25A32 PRKRIP1 TRPM4 ARAP1 UBR5 KCTD8 TOX FCER1G JARID2 HTRA1 MAP3K8 SERGEF MINPP1 DGKE LEKR1 SATB1 MAPRE3 SPSB1 DAB2IP CD28 CLINT1 MRPS7 UCP2 GAL3ST4 BORCS6 NEO1 JAK1 KIAA0586 METTL22 ZBTB38 DDX60 APBA1 SLC9D1 LIN7A OR5AU1 PLEKHF1 TEAD3 MPZL3 NID2 MRPL48 SGK1 TBC1D10B LMX1B MOB3A LYL1 IL18 PAPSS1 BRCA2 PIGR CPOX IL1R1 DIP2C COQ3 QRFP CD300LB TEKTIP1 RADIL M1AP RNMT EBPL RNASE3 B3GNT7 SLC25A33 DEAF1 SH3BP5 CACHD1 RBM33 XDH TRAK2 NCAPG2 FNBP1 GKN1 ZNF813 SLC25A30 MRPS23 LRP5 MRTO4 C5AR2 TRIO PDE6H LRRC74A SLC7A11 LHFPL2 ACTN4 SLC9A1 PYM1 GFOD1 BATF PTCD2 AHRR SHANK3 GBP1 ARHGEF19 CGN RPN1 STK17A ANTXR1 BAIAP2L1 ARRDC2 RIN3 MACC1 AMPD3 STK32C KNDC1 RGS10 POLD3 ERI3 SARAF RRM2B PATL2 KLRD1 CD2 CXCR1 PLIN4 SIGLEC15 KANSL2 QTGAL DNAH10 SERPINB10 SLC6A19 CCND2 HHLA2 HIVEP1 DHODH LNX2 PIGB FARS2 H4C16 ECE1 STK39 PFKP RGCC LGALS3 ARHGAP22 ZZEF1 NR4A2 P4HB SLAIN2 SETD4 FAM20C C2CD5 SFT2D3 GALNT3 UTRN CDH9 ADARB2 RINL CACNA1B ARID5B SETD9 CD3E PLET1 USP7 CPSF3 ADGRA1 TGFBR3 ARMH1 SPARC NDUFV2 RPS6KA1 FOXN2 GANC PIEZO1 EPB41L5 NDUFS8 TOMM70 TFAP4 ETS1 HLA-DQA2 AIG1 LRPAP1 SETD5 CBFA2T3 COX19 ADAP1 JMJD6 VWDE DOCK1 ASXL2 GLS MPI HDAC1 AQR IL36G FLT3 GUCA1C CUL3 CA5A KLF2 ILF2 KPNB1 FAM163B TENT4A RPS9 RPA2 CACNA2D4 TSPYL5 DRGX RPRD1B PLXNC1 STARD13 STK40 P2RX1 COA1 BLK PACC1 TRPM1 SYPL1 ATP6V1C1 TPRA1 E2F1 IL12RB2 INSL3 CCDC7 C20orf96 MFHAS1 AUH RCAN2 NIPAL3 S100P CFAP119 CIBAR2 KANSL1 CNP DPPA5 TSPAN16 ZBTB2 CD9 WDFY2 RAI1 MGP TRMT6 RNASE2 AKAP6 CARS2 NDFIP1 B3GALT4 MGAT5 NID1 RFFL FOXP1 PTGER4 RFX8 TGFB3 ABHD15 ACAD8 TNFRSF21 IBA57 DENND3 GCLM ZC3H12D MYO1F PDE7B PCYOX1 SLX4 WNK1 MED21 MAML1 USP22 TECR DYNC1I2 RUNX1 KLHL29 VNN1 PYCR2 NOL3 WDR49 UQCRFS1 MOSPD3 SLC22A15 GPC5 SF3B3 ANO10 ZBTB46 PGGHG SLC37A1 PAG1 XYLT1 HEYL CDK2AP1 RIF1 UBTD1 CD81 GML RBM47 VWF DDX43 TNFRSF1B ERICH1 PLXDC2 ZNF148 NLRP2 PIGL GP9 PLCH1 HCK SMCO4 ARHGAP45 NET1 NCOR1 MYO16 MMS19 IL2RA EEFSEC TLK1 CCDC85C CAPZB CCR1 ABHD1 S100A8 CRYL1 SRGAP1 BMPR1B USP34 JAZF1 ASPHD2 DOCK2 WDR82 STAT5A HOXC10 CPNE3 RIN2 IL23A KIF19 MICAL2 SLC35B4 MNAT1 RPS11 S1PR2 IFITM1 FRMD5 AKAP1 TMEM120B TMPRSS9 SLC68A1 GFPT2 RAB11FIP4 RANBP9 WDTC1 ZNF395 PGD OTUB2 BRF1 TTC7A ANKRD11 WDR45B COL28A1 GBP2 SSUH2 TMEM245 SULT1E1 HAL CRAMP1 TRIM26 RNF220 EFR3B COPG1 DHX9 RHOQ CLMN GRAMD4 FLI1 TAPT1 SLC12A7 CYRIA FAM161B KCNJ5 LUC7L2 KIAA0319L IKZF1 TENT5A TRIM15 FASLG KLF7 PKD2L2 TAF4 HLA-DRB1 MB21D2 SRL S100A9 ANAPC2 NINJ2 NPSR1 CUL1 TNFAIP8 SH3PXD2A LPGAT1 AGPAT4 TSPAN5 GSR DNAAF8 GASK1A CD302 TBC1D2 F12 ZNF516 BIK HEXIM2 CCDC30 MORN1 RXRA SLC27A1 N4BP1 OSBPL10 JAML HIPK4 GRB10 FAM187B UIMC1 CSF2RB SLC17A2 AEN ARV1 ITGA4 PLA1A DCAF5 STK24 ARHGEF10 PCSK5 HAUS6 CHGA HFE PDCD1 DCDC2B ADH4 SLC45A4 VSTM4 UXS1 CRISPLD2 SCN8A SLC12A9 ASAP1 TDP2 CERS6 SLC10A1 UBE2B ADIPOR2 NCKAP1L GJB2 LIMK2 GOLGA3 CARD11 PCMTD1 KIAA0753 DEFB114 TSPAN1 MEFV FAM162A C20orf141 ARHGAP18 ADORA2B IGF2R ADISSP SIK3 ARL9 YIF1A EVA1B SCARB2 KCTD10 AKNA DICER1 TMEM45B TAF5L SPTLC2 AVIL CFAP65 CNTNAP2 CCR7 IRF4 XPO4 KLF11 ADORA3 HSPBAP1 MPPE1 USP18 ARHGEF3 ROCK2 HHLA1 SEL1L CD5L MORC2 EHBP1 CIAO3 ALX4 PANK4 CLMP MEGF11 LRIG1 BLVRA PTGFRN PRKCE S100A12 MPO RFTN1 ZHX2 GPSM1 ZDHHC2 CLEC11A CRADD SPRYD4 SLC15A4 GIMAP8 TNFRSF9 TUBGCP6 LARS2 SLAMF7 RTP5 DHRS3 CHD6 ZFPM1 FBXL18 SLC9C2 GALNT2 COTL1 SHE BIN2 BCL9L SEMA6B SLC29A3 GAK TIMP2 ELMO1 TRRAP ARHGAP35 ADGRB1 NOSIP HTT CS GABRR2 ZCCHC10 LPCAT1 TAOK3 THSD7A TESPA1 EFHD2 PAIP2B B4GALNT4 SOCS1 CTSZ PATJ SCARA5 FREM1 ZNFX1 ST6GALNAC5 BICC1 RHOJ FXYD2 HELB TACC1 C8orf58 PNOC TRA2B XXYLT1 SLC38A2 RILPL1 CBL RMDN1 SH3GL1 OCA2 SLC9A9 LIPN RMI2 CECR2 SLC6A1 SPEM2 CSNK1G2 KCNK12 GNA12 TCEANC2 ERICH6 TVP23A SLC25A47 HOXA5 PI4KB APOA2 PEX14 ZNF689 TIE1 FOXO1 FAM167B ARIH2 CPM EGLN1 KBTBD11 IL19 TMEM100 ANKRD30A KSR1 SPATA45 MAN1C1 NOS2 VIM ZNF410 SCRG1 TRIT1 GPR37 EXOC2 RAB11FIP3 NLK MRPS27 ELOC CPQ ANKFN1 TMEM26 ARL8A MYLIP MYH15 NEK9 SSH2 SKI NR1H3 HELZ FYCO1 IL31RA RBFOX3 PIK3AP1 ANTKMT SARM1 IL7R ETV6 LSM1 USP49 SEMA3C DCTN2 PCNT LMTK1 TBC1D10C ENTREP2 ARID3B ST6GALNAC1 KRTAP4-8 H6PD KIF26B TRERF1 AHCY MEF2C DNAH9 NAV1 UNC93B1 KIF14 SLC20A2 EVPL TK2 SAMHD1 TBCD NYNRIN TMEM132D FADD AIP UBE2O PHC3 ZFYVE28 DGKZ TMEM18 PELI2 TNFAIP2 SBF2 NAT8 WDR90 KRT23 MTLN NRP1 RECK LRFN3 KDM5B SS18L2 ITGAX TM7SF3 TMEM240 HOXB3 NRBP2 SH2D4A HSPG2 DRC10 SH3BP4 PGM1 OR52M1 SLC25A24 HERPUD2 ABCA13 RPL36AL NOP10 ZFR FBLN5 CHD7 ARHGDIB ARHGAP15 CLCN1 RAB32 ADHFE1 SMYD4 HLA-DPA1 TACC3 CTSG LDLRAD3 EPHB6 ITGA9 ABHD16B C2CD2L CUBN TKFC ITPR2 GARIN3 USP35 SLFN13 UBASH3B PIK3R1 LCK PIGV N4BP2 RNF166 ZNF664 SLC36A1 SCUBE3 LIN7C ENO1 EEIG1 SRD5A3 ZBTB47 TALDO1 NPHP4 LOXL1 RALGPS1 WTIP ACSM6 MSRB1 ESPNL ADAMTS1 APOC2 PCGF3 CORO1C CHMP6 MRTFA SORCS2 EVL ARHGAP21 PNPLA2 ADAM23 SYNPR MAP3K11 PALS1 ATOH8 CYP4V2 TBC1D1 YWHAG CHCHD5 EXOC4 SUCLG2 CRIM1 CENPF NME9 SP4 ULK4 ZNF561 ZFP36L1 ELOA MYOM2 CDH5 TTC9 METAP1D STK38L EPC2 NLRC3 CEP350 TMEM266 WWP1 UAP1 SLC7A8 CEP72 NOTCH4 BRK1 CNDP1 B2M ASCC2 BIN3 SEC22A TMEM91 MYO10 PDE6A KCNH5 RNF157 IL10 FAM174A CREB3L2 PRKCA LRP4 STING1 LSM12 BTG1 C2orf68 GLCCI1 UBR4 AZU1 MAST3 CCDC102A TP53RK TAMALIN DLEU7 CA13 EBF3 THBS4 FN3K SUMO3 TMT1A OR10K1 ZNF710 CHST12 UCK2 POTED GNG2 RAB20 CCDC47 CCDC93 SMAD7 WDR27 COL4A1 CHMP4B HLA-A SH3RF3 GSAP ST8SIA2 ROBO3 TNFRSF10D SLCO4A1 GNE BCL2 AP3B1 MDGA1 AVPI1 TSPAN2 MICA USP31 LMO2 BAHCC1 UBR3 FYN TIAM1 DDIT4 OXNAD1 MCM2 TEX2 STT3A PIWIL4 PBX1 MPHOSPH10 ZNF718 ANKRD13A FAM20A MBD6 CBR4 HIP1 COL23A1 TAS2R40 FSTL4 SLC10A5 LMO4 CHST15 LMF1 SDC2 ZNF681 IGF1R ADCY9 KCNA6 P2RX7 SRPK2 CD6 PRG2 DENND2D ZNF215 MANBA HLX STK25 GZMM PLEKHM3 EXT1 PRDX6 DTX1 FBRSL1 BIRC2 PEBP4 SLC51A PSG7 DOK1 DCBLD1 PIP4K2A PLEKHA1 B3GNT8 TCAIM MYT1L LIMD1 ABHD5 TBX10 B3GNT3 MAP7 TECPR1 GRK2 VDAC2 NDUFS5 AHCYL1 KDM6B LYRM9 ELANE TREM2 PHYKPL LTC4S ACKR5 PHLDB3 NEIL3 CCL1 EHD4 PAGE2B RORA ACAD11 EMILIN1 MDN1 DAB2 FRMD4B CYTIP PIK3R6 NOL4L CARMIL1 SHF FOXK1 QPRT AP2A2 ASCC1 RCOR1 HACE1 USP25 SLC35E2B KDM4B CCDC138 POR TSNARE1 TREM1 CRTAM RPS6KA2 TSPAN18 ARSJ MARCO AGBL5 TUBGCP2 DCP2 SCN2B PRAG1 ETV5 GPRIN3 TRIM38 ISG20 DCPS TNFSF8 DYNC1H1 RHEB FBXO27 ITK DEFB129 TXK WDFY1 SMIM15 NFRKB CCDC57 BCAT1 FOXJ2 MRPL16 ARRDC1 ANKRD33B KDM4A CHD9 SSMEM1 KIAA0513 IBTK TSBP1 LZTS2 VWA3B STK32B DOCK7 DQX1 RHOH TMEM109 C3AR1 HSF1 CSGALNACT2 TMEM87A SH3BP2 CCDC146 GP5 ROPN1L HLA-E FER1L5 PSORS1C1 SLC44A1 IRS2 REXO1 TMC8 SLFN12L NADK IGFBP4 EFNB2 DGKA HECW1 NCMAP MAPK10 HLA-DRA RLIG1 CYB5R2 OR2A5 RACK1 PLPP4 CLTC E2F7 CCDC6 TGFBI SPMIP2 SLC4A11 JPH3 AKNAD1 WDR33 PRDM8 CFAP92 SGIP1 PPP2R5E STK17B NSMCE2 DAPP1 OBI1 TMEM175 MR1 NFIA KIAA1549L HDAC4 DOCK5 TRIM31 C6orf163 CRLF3 CCDC149 CAPN8 INTS1 DDR1 MMADHC NAP1L4 COX10 SDCCAG8 TUT7 CHMP7 SFTA2 SIT1 LRRC8C CFAP418 TBC1D8 VPS25 ERGIC1 CDK14 MBD4 TAP1 CCNH MTSS1 HDC BLTP3A VPS37C C6orf89 STAT5B SH3PXD2B GRK5 SH3RF1 STX18 AAK1 SERPINB13 MYL12A BMP6 NDUFS6 HECA ZMYM4 RIBC2 EPHA4 KLF16 SDS UACA ANXA1 E2F3 KLHL36 CKM HACL2 DOT1L PLCB2 FAM107B CPAP CPO FLRT2 TRIM35 ST3GAL2 ZC3H3 SBNO2 FOSL2 TEN1 BGLAP FMN1 RDH5
